Paper: PMC11834279
Source: Rummagene, which extracts columns of genes from supplementary tables. Genes are given as human symbols even where the study used another organism, and not in the table's order.

Column: 12885_2025_13714_MOESM2_ESM.xlsx-Table_S2-Unnamed_2
Genes (19): MAL, GNLY, KLRB1, E2F1, COMP, MT1G, FCER1A, C1QA, EGFL6, MMP13, RGS5, S100A8, SIGLEC15, DDIT3, PLVAP, CD8A, S100A1, GRM3, FOXP3

Column: 12885_2025_13714_MOESM2_ESM.xlsx-Table_S2-Unnamed_3
Genes (19): FCN1, BAG3, COL9A1, CD40LG, C1QB, PCP4, KLRF1, TOP2A, SLC9B2, GZMK, RAMP2, SELL, SAP25, TNFRSF18, CD1C, C11orf96, OSTN, MFAP5, KLK4

Column: 12885_2025_13714_MOESM2_ESM.xlsx-Table_S2-Unnamed_4
Genes (18): DES, CD69, SFRP2, C1QC, CLEC14A, CLEC10A, ATP6V0D2, CD8B, KLRD1, S100A12, TSPYL5, PTGDS, MYO15A, COL2A1, CLSPN, CAMK4, CCDC102B, ENPP1

Column: 12885_2025_13714_MOESM2_ESM.xlsx-Table_S2-Unnamed_5
Genes (19): LAIR2, MT1X, MS4A7, RRM2, CRYGS, SNORC, CYGB, SRPX, RUFY4, CCL5, CTSW, FLT3LG, CD1E, EFEMP1, GLRB, VWF, TENM2, CD300E, TNFRSF25

Column: 12885_2025_13714_MOESM2_ESM.xlsx-Table_S2-Unnamed_6
Genes (19): THBS4, GZMA, TM4SF19, LGALS7, PDGFC, CTLA4, APOBEC3A, SPOCK2, LGALS2, SCIN, RIPOR2, FCGR2A, TYMS, PIGL, ADGRL4, C1QTNF1, NPW, GZMB, TPPP3

Column: 12885_2025_13714_MOESM2_ESM.xlsx-Table_S2-Unnamed_7
Genes (19): SCRG1, PKIB, CSRP2, CDC45, TVP23B, MSR1, TC2N, CXADR, BATF, SC5D, CD27, KLRC1, CLEC12A, SMOC1, PPP1R14A, CDH5, DCSTAMP, FAT2, PLA2G2A

Column: 12885_2025_13714_MOESM2_ESM.xlsx-Table_S2-Unnamed_8
Genes (18): EREG, JAML, SPON1, FGFBP2, MYBL2, TNFRSF4, RNF125, AQP3, CLDN5, CD3D, PRF1, APOC1, KIAA0040, B9D1, IBSP, SPOCD1, KCNJ8, RALYL

Column: 12885_2025_13714_MOESM2_ESM.xlsx-Table_S2-Unnamed_9
Genes (18): HSPB3, NPB, CFP, ATAD2, HOPX, SLC29A1, SERPINE1, PLD4, AK5, MS4A4A, TCF7, FNDC1, CD34, LAG3, MIA, PPAT, HAS2, TIGIT

Column: 12885_2025_13714_MOESM2_ESM.xlsx-Table_S2-Unnamed_10
Genes (17): HLA-DRB5, EMCN, FOLR2, CD52, SEZ6L2, PRSS21, ZNF385B, THOP1, KLRC2, TINAGL1, CCN5, LILRA5, CD3G, MKI67, BMP3, LMO7, PDE3B

Column: 12885_2025_13714_MOESM2_ESM.xlsx-Table_S2-Unnamed_11
Genes (19): ACP5, SGMS2, OLFML2B, CD6, TNNC2, SCG2, HLA-DQA1, ITGAE, S100A9, HAPLN1, XCL2, RASD1, PIK3IP1, PCLAF, APOBEC3G, NR2F2, ECSCR, RNASE1, ICOS

Column: 12885_2025_13714_MOESM2_ESM.xlsx-Table_S2-Unnamed_12
Genes (19): ESAM, IKZF3, TAC3, MUC1, CD3E, CD96, CD247, BASP1, DGKI, PRPSAP2, MEGF10, DAPP1, ABCC9, P4HA3, CENPU, TREM2, IL2RA, AQP9, BEX2

Column: 12885_2025_13714_MOESM2_ESM.xlsx-Table_S2-Unnamed_13
Genes (18): PEG3, GATA3, TCIRG1, BCL11B, HLA-DQB1, UBE2QL1, LCK, PENK, EDNRA, DIPK2B, LOXL1, OMD, MCM10, STAB1, PLAC8, MT1M, CHRDL1, RORA

Column: 12885_2025_13714_MOESM2_ESM.xlsx-Table_S2-Unnamed_14
Genes (18): SMAP2, C19orf38, ITGBL1, LY6K, SERPINF1, EFHD2, SRSF7, SOX9, MFAP3L, DMKN, CXCR6, BTG2, PDGFRB, FCGR2B, CD163, TM4SF18, UBE2T, OCSTAMP

Column: 12885_2025_13714_MOESM2_ESM.xlsx-Table_S2-Unnamed_15
Genes (19): TNFRSF9, STRADB, RAMP3, CERCAM, PPP1R9A, CCL3, WWP2, CLEC4E, SFRP1, MSX1, TMSB15A, C1orf21, TUBA4A, H1-2, P2RY13, KCNE4, PDE4B, CDC6, EML4

Column: 12885_2025_13714_MOESM2_ESM.xlsx-Table_S2-Unnamed_16
Genes (19): PIM2, ARID5A, GLUL, HYAL1, G3BP2, FEN1, HLA-DQA2, SP110, SCGB3A2, SATB2, PODXL, NCOR1, APOD, FGR, CMC1, ISLR, TFPI, HMX1, CD200

Column: 12885_2025_13714_MOESM2_ESM.xlsx-Table_S2-Unnamed_17
Genes (18): SAMD3, SH3BGRL3, PTGER4, DTL, MMP23B, CDKN2C, S100A3, ARHGAP29, PODN, TNFRSF1B, CCN1, COCH, LAYN, CDC20, CBLB, SATB1, EVA1B, MERTK

Column: 12885_2025_13714_MOESM2_ESM.xlsx-Table_S2-Unnamed_18
Genes (19): CXCL3, HSPA2, FABP3, ASF1B, FOXP1, ICA1, DIRAS3, PEA15, CALCRL, ZC3H12A, SYTL3, NFIA, DPT, TNFAIP8, IFI6, MAP4K4, CNOT6L, ENSA, GNG12

Column: 12885_2025_13714_MOESM2_ESM.xlsx-Table_S2-Unnamed_19
Genes (18): FYB1, COL11A1, TNFAIP3, TBC1D4, CXCL2, KLF3, SGO2, IFI44L, BIN2, SCNM1, USP1, ERRFI1, CFH, S100A2, UQCRC1, KDR, CTSS, RGS18

Column: 12885_2025_13714_MOESM2_ESM.xlsx-Table_S2-Unnamed_20
Genes (19): SLAMF9, DCBLD2, CYP1B1, S100A4, LEF1, G0S2, PSMD4, STAM, DAB2, RGS2, NQO2, SOX18, ATP6V1A, ABRACL, DEPDC1, TCF25, SAMD9L, S100A16, AKIRIN1

Column: 12885_2025_13714_MOESM2_ESM.xlsx-Table_S2-Unnamed_21
Genes (18): APLNR, PTH1R, ITM2A, DNAJB4, CD7, FAP, OCIAD2, CKS1B, TAGAP, IGFBP7, CETN2, CHN1, PID1, FOSL2, SERPINE2, SELENOP, GON4L, DNPH1

Column: 12885_2025_13714_MOESM2_ESM.xlsx-Table_S2-Unnamed_22
Genes (19): SH2D1A, MBP, FKBP7, SERPINI1, TIE1, CORO1B, NUF2, CCDC107, PDLIM3, RBPJ, IKZF1, HAUS7, TNFSF10, OPN3, IQGAP2, REL, CYSTM1, CYBRD1, PMF1

Column: 12885_2025_13714_MOESM2_ESM.xlsx-Table_S2-Unnamed_23
Genes (18): FLT1, RAB32, KDM5B, TMEM243, GADD45A, RNF19A, LTC4S, SNX10, FAM43A, RND3, FAM107B, SMIM3, MXD1, COX6C, RFC4, IGFBP5, SPP1, APMAP

Column: 12885_2025_13714_MOESM2_ESM.xlsx-Table_S2-Unnamed_24
Genes (18): GZMM, ID4, CPVL, PCDH17, PLAAT4, AIF1, ACKR3, MID1IP1, GIMAP1, POMC, LRRFIP2, ANKH, SLBP, TRADD, IL1B, TUBA1B, CARD16, SAP30

Column: 12885_2025_13714_MOESM2_ESM.xlsx-Table_S2-Unnamed_25
Genes (18): GLRX, CAV2, EDIL3, ATP6V1B2, MMRN2, C2, ERN1, ERH, GOLGA4, FBLN2, NCAPG, MYO1F, H2BC5, SARAF, CSF2RA, RYBP, TBC1D10C, PCOLCE

Column: 12885_2025_13714_MOESM2_ESM.xlsx-Table_S2-Unnamed_26
Genes (17): CLEC2D, SHOX2, BCL2, ATP6V1H, SGK1, TPST2, SLIRP, IL17B, NFKBIZ, RBMS3, PMAIP1, SDC2, TASL, MAD2L1, CAV1, PERP, PABPC1

Column: 12885_2025_13714_MOESM2_ESM.xlsx-Table_S2-Unnamed_27
Genes (17): DHFR, HTATIP2, FOXC1, RESF1, NNMT, SF1, SKIL, EGFL7, GPNMB, GSTA1, CALD1, KLF4, COL8A1, TPM1, LAMB1, TMEM165, CA2

Column: 12885_2025_13714_MOESM2_ESM.xlsx-Table_S2-Unnamed_28
Genes (17): LMO2, BGN, SRP72, ERV3-1, PSMA4, IFIT1, OXR1, NRN1, VSIG4, OASL, TMEM123, ABI3BP, GMNN, FAM167B, UGP2, MEST, BST1

Column: 12885_2025_13714_MOESM2_ESM.xlsx-Table_S2-Unnamed_29
Genes (17): IL18, CTSB, TCEAL8, SORL1, CHD1, ROBO4, EXT1, HTRA1, COL11A2, PTN, CCDC80, LOXL2, TMEM256, H4C3, VPS37B, PHACTR2, PLRG1

Column: 12885_2025_13714_MOESM2_ESM.xlsx-Table_S2-Unnamed_30
Genes (17): UBE2L3, ZBTB20, TCEAL9, BTG3, ATP6V1G1, MYCT1, CTSL, GEM, EVL, FMC1, TREM1, ADD3, PPID, VEGFA, DDX21, PLEKHA5, MCM3

Column: 12885_2025_13714_MOESM2_ESM.xlsx-Table_S2-Unnamed_31
Genes (17): NSMCE3, PPA1, FSTL1, NINJ1, PPP2R5C, LUM, TPM2, PNPLA4, CENPW, CPE, CTSC, PGAM2, STX11, SDF2L1, NDUFS8, TCIM, TCEAL4

Column: 12885_2025_13714_MOESM2_ESM.xlsx-Table_S2-Unnamed_32
Genes (17): RAB11FIP1, PTPRB, IFI27, OLFML2A, SOCS1, RGS10, TWIST1, RAB27A, ANOS1, NOPCHAP1, ABCA1, MORF4L2, POLR2F, PTPRZ1, C9orf72, MME, MCM7

Column: 12885_2025_13714_MOESM2_ESM.xlsx-Table_S2-Unnamed_33
Genes (15): AP2A2, GADD45G, GLRX3, GNAI1, HILPDA, ARL5B, IFITM1, AKAP13, PBK, CCPG1, PRDM1, COL15A1, ALDH2, CYLD, RARRES1

Column: 12885_2025_13714_MOESM2_ESM.xlsx-Table_S2-Unnamed_34
Genes (15): LYPLA1, TIMM8B, NDRG2, SMARCA1, LDB2, MCM4, TLE5, N4BP1, TRPS1, CLEC4A, LRRC15, VSIR, GABARAP, CTSD, PHLDA2

Column: 12885_2025_13714_MOESM2_ESM.xlsx-Table_S2-Unnamed_35
Genes (15): VCAN, PPIF, IFI35, LAPTM4B, ACAP1, ARF6, NDRG1, KLF2, GNPTAB, MS4A6A, TAGLN, NDN, GGH, GPC4, NOTCH4

Column: 12885_2025_13714_MOESM2_ESM.xlsx-Table_S2-Unnamed_36
Genes (14): LGALS3BP, DERL1, MT1F, RUNX1T1, SLCO2B1, SAMHD1, TM4SF1, RNF213, COL27A1, CXCL14, SMC2, OLR1, JDP2, FXYD5

Column: 12885_2025_13714_MOESM2_ESM.xlsx-Table_S2-Unnamed_37
Genes (15): NOP53, SCX, ZNF331, ANPEP, GABARAPL1, ZSWIM7, IER5L, HCST, PI16, MYC, DYNC2I2, PSAP, EMP3, KANK3, ITGB1

Column: 12885_2025_13714_MOESM2_ESM.xlsx-Table_S2-Unnamed_38
Genes (14): SMOC2, NR4A1, RB1, RAPGEF5, CLIC3, VCL, NOSIP, MCRIP2, IL11RA, TIMP3, APOBEC3C, SPINT2, TTC19, CCDC34

Column: 12885_2025_13714_MOESM2_ESM.xlsx-Table_S2-Unnamed_39
Genes (11): ADIRF, BCL6B, SAC3D1, TRAP1, MED9, SYT8, IFITM5, KRT17, THAP2, LPAR6, SEMA3C

Column: 12885_2025_13714_MOESM2_ESM.xlsx-Table_S2-Unnamed_40
Genes (11): P4HA1, GAL, RARRES2, LGMN, ATPAF2, LAT, RILPL2, ARHGEF15, TMEM106C, OLFM2, EPS8

Column: 12885_2025_13714_MOESM2_ESM.xlsx-Table_S2-Unnamed_41
Genes (11): HSD3B7, WARS1, IGSF6, PDGFRL, DRG2, CLNS1A, SHFL, CDCA4, BNIP3, PLXDC1, DLL4

Column: 12885_2025_13714_MOESM2_ESM.xlsx-Table_S2-Unnamed_42
Genes (11): KIF23, COL14A1, EGLN3, ALKBH5, TMED1, NOTCH3, CISD3, TNFAIP2, MAF, NPR1, DKK1

Column: 12885_2025_13714_MOESM2_ESM.xlsx-Table_S2-Unnamed_43
Genes (10): SP7, GOLGA8A, CXCL16, SHANK3, KANK2, COX7A1, TPGS2, ORC6, BCL2A1, PTPRD

Column: 12885_2025_13714_MOESM2_ESM.xlsx-Table_S2-Unnamed_44
Genes (10): GINS2, VMO1, NFIX, ASGR1, AXL, NOL3, SYNM, BSG, GAS1, NFATC1

Column: 12885_2025_13714_MOESM2_ESM.xlsx-Table_S2-Unnamed_45
Genes (9): CDH15, BIRC5, RRAS, DOHH, LRRC75A, OGN, CHCHD10, GPCPD1, ADAP2

Column: 12885_2025_13714_MOESM2_ESM.xlsx-Table_S2-Unnamed_46
Genes (7): TPX2, ACO2, POP4, SOST, CCL2, SMIM5, ASPN

Column: 12885_2025_13714_MOESM2_ESM.xlsx-Table_S2-Unnamed_47
Genes (8): CCL4, CTSK, CCNE1, C19orf12, STXBP2, LTBP3, BMP2, RNMT

Column: 12885_2025_13714_MOESM2_ESM.xlsx-Table_S2-Unnamed_48
Genes (6): SLPI, MCM5, CXCL12, HSPA6, RETN, CCL3L1

Column: 12885_2025_13714_MOESM2_ESM.xlsx-Table_S2-Unnamed_49
Genes (5): BICC1, FCGBP, MATN4, LDLR, PRRC2C

Column: 12885_2025_13714_MOESM2_ESM.xlsx-Table_S2-Unnamed_50
Genes (5): GFRA1, MXD4, ANGPTL4, PLAUR, APOE

Column: 12885_2025_13714_MOESM2_ESM.xlsx-Table_S3-Table_S3_Three_thinned_cell-intrinsic_gene_signatures_for_OS
Genes (69): FMOD, LHFPL6, AKAP12, TNFAIP6, FAP, NOTCH3, PXDN, NFIB, RAMP2, COL4A1, TM4SF1, GGT5, EHD2, ITGBL1, COL15A1, ITGA11, FNDC1, SMOC2, SULF2, CAV1, SOD3, ECM2, CD248, PDGFRL, PDGFA, CXCL12, PLPP3, TFPI, ADAMTS2, AQP1, SLIT2, CAV2, COL14A1, VCAM1, TMEM204, SLIT3, EBF1, ECE1, GLT8D2, SPARCL1, FGF7, ITGA1, FBLN2, LTBP2, ARHGAP29, EGFL7, ADAM12, NID2, TSHZ2, TGFB3, JAG1, SPRY1, EPAS1, PDGFRB, C11orf96, DLC1, GAS1, TNS2, CYP1B1, COL5A3, COL4A2, PTPRG, HEG1, C1S, TSPAN9, RBMS3, PLAT, NT5E, COL8A1

Column: 12885_2025_13714_MOESM2_ESM.xlsx-Table_S3-Unnamed_1
Genes (139): NPL, BIN2, STX11, GPR34, CD37, RBM47, ARHGAP4, CLEC7A, COXFA4L3, KCNAB2, LILRB2, MBP, IKZF1, MYO1F, FERMT3, CALHM6, INPP5D, FCGR3A, SYK, C1orf162, HCLS1, IL1RN, CD86, FPR3, PSTPIP1, APBB1IP, MSR1, MAP3K8, PLA2G7, CSF1R, WAS, ALOX5AP, CASP1, PTPRJ, GIMAP4, EVI2B, HLA-DRB5, ARHGAP30, SLC7A7, CYTH4, PIK3AP1, C3AR1, TNFRSF1B, TNF, DOK2, CD300A, TBXAS1, HCK, SLC15A3, IL18, DOCK8, GPR65, BTK, LCP1, F13A1, TNFSF13B, SLA, EMB, MS4A4A, SELPLG, LILRB4, STXBP2, LST1, CD4, MS4A6A, HAVCR2, ADA2, VMO1, CSF2RA, NCF4, PILRA, MPEG1, C2, FPR1, MRC1, CD33, HLA-DQA2, NLRP3, SPI1, LRRC25, LCP2, LAT2, NCKAP1L, CYTIP, PRDM1, FOLR2, PTPRE, PTAFR, NCF1, HLA-DQA1, MERTK, ADAP2, NAIP, C5AR1, DOCK2, TFEC, CD48, SLC43A2, IFI30, MAPK13, TLR4, GNA15, SPINT2, CCR1, RNASE6, HLA-DMB, VSIG4, ITGAM, GPRIN3, FMNL1, IRF8, LPXN, IL1B, SLCO2B1, TREM2, LY86, CD163, CYBB, SERPINB9, FYB1, NCF2, MS4A7, IGSF6, PTPRC, BCL2A1, SLC11A1, ABI3, PLEK, ITGAX, CD53, KYNU, FCGR1A, HCST, PTPN6, TMC6, IL10RA, PHACTR1, FGL2, SAMSN1

Column: 12885_2025_13714_MOESM2_ESM.xlsx-Table_S3-Unnamed_2
Genes (40): COL9A2, TUBB2B, PCP4, COL11A2, GSTA1, STXBP6, SCGB3A2, NCAM1, SERPINI1, PANX3, AOC2, IL17B, PTPRZ1, SCIN, EGFL6, SNORC, TAC3, DMP1, KAZALD1, EPYC, COL2A1, MYO15A, FGFR3, COL9A1, SP7, RHBDL2, COL9A3, INSC, PENK, SAMD11, S100A1, NPB, AMBN, FAT3, PCDH9, TNNT3, SLPI, SCRG1, SOX9, CDH2

Column: 12885_2025_13714_MOESM2_ESM.xlsx-Table_S4-Table_S4_Primers_used_in_this_study
Genes (9): SMAD2, TGFB3, TGFB2, WNT2B, TGFB1, SMAD3, AXIN2, SMAD7, WNT10B
